Paper: PMC12809388
Source: Rummagene, which extracts columns of genes from supplementary tables. Genes are given as human symbols even where the study used another organism, and not in the table's order.

Column: RA-016-D5RA08635C-s001.pdf-15-Unnamed_0; RA-016-D5RA08635C-s001.pdf-19-Unnamed_0; RA-016-D5RA08635C-s001.pdf-21-Unnamed_0; RA-016-D5RA08635C-s001.pdf-22-Unnamed_0
Genes (8): C12orf57, C2, C3, C4A, C6, C7, C9, SUPT20H

Column: RA-016-D5RA08635C-s001.pdf-16-Unnamed_0
Genes (9): C12orf57, C2, C3, C4A, C6, C7, C9, CKLF, SUPT20H

Column: RA-016-D5RA08635C-s001.pdf-17-Unnamed_0
Genes (10): C12orf57, C2, C3, C4A, C6, C7, C9, PLAC8, SUPT20H, TBL1XR1

Column: RA-016-D5RA08635C-s001.pdf-18-Unnamed_0
Genes (9): BBS9, C12orf57, C2, C3, C5, C6, C7, C9, SUPT20H
